Paper: PMC8898985 (part 7 of 12)
Source: Rummagene, which extracts columns of genes from supplementary tables. Genes are given as human symbols even where the study used another organism, and not in the table's order.

Column: NIHMS1734801-supplement-1734801_Supp_table.xlsx-5B-S1PyrL6
Caption: at WiCell confirmed normal karyotype of all donor lines. Donor meta-data are included in **Supplementary Table 1A**
Genes (126): ACTG2 ADCY1 AFP ALDH3A1 ANKRD33B ANO3 AOC3 ARHGAP25 ARTN ASB14 BLNK CABP5 CCKBR CD7 CD72 CDH9 CNN1 COL5A1 COL6A1 COXFA4L2 CPA6 CYP26B1 DES DIRAS2 DOK6 DPP4 E2F1 EMX1 EPGN EPHB6 EPO EPOR FAT2 FCGBP FGF5 FOXN1 GARNL3 GKN1 GPAT2 GPR21 GRIN3B HS3ST2 HS3ST4 HSPB2 HTR1F IGFBP6 IGSF21 IL27 IL27RA IL5RA INF2 INHBE IPCEF1 ISLR KAZALD1 KCNS1 KIRREL2 KLHL3 KLHL30 KRT7 LLGL2 LRRC25 LSP1 LY6D MANSC1 ME3 MEI1 METTL24 MSMB MYH2 MYH3 MYL4 MYLK MYOZ3 NAT1 NEUROD2 NGEF NPTX1 NT5C1A NXPH3 OPN1MW OSGIN1 OVOL2 PAPPA2 PARVG PGLYRP1 PODN PPP1R1B PRSS22 PRSS57 PSAPL1 RAI14 RASL10A RASL11B RGS6 RNF39 ROBO3 ROR2 RPRM RPRML SDK2 SEBOX SERINC2 SERPINA11 SERPINB8 SLC17A7 SLC60A1 SPMIP8 SPSB1 SULT2B1 SYT6 TBATA TBR1 TCF19 TIAM2 TM4SF20 TPBG TRABD2B TRAF5 TRPV6 TTC9B TTLL10 USP43 WDR64 XCR1 ZFPM2

Column: NIHMS1734801-supplement-1734801_Supp_table.xlsx-5B-S1PyrL6b
Caption: at WiCell confirmed normal karyotype of all donor lines. Donor meta-data are included in **Supplementary Table 1A**
Genes (137): ACTC1 ADAMTS13 ADAP2 AHRR AMH AP1M2 ARHGAP25 ASB18 ASB2 ASCL4 ASGR1 ATOH8 ATP4A B3GNT6 BAIAP2L1 BLNK BMP5 CCDC85C CCKBR CD7 CIITA CLIC5 CNDP1 CPLX3 CYP26C1 CYYR1 DIRAS2 DOK2 DTL DUSP5 DUSP9 EAF2 EMX1 ETV5 FANCD2 FAP FGF16 GCNT4 GDF5 GFRAL GIPR GKN1 GRB7 GRHL3 HAPLN3 HS3ST2 HS3ST6 HSD17B2 HTRA4 IL1R2 IPCEF1 KBTBD12 KCNIP3 KCNMB4 LAIR1 LSP1 LYZL4 MACC1 MAP3K5 MAPK13 MAS1 MBL2 MITF MS4A15 MYBPH MYH3 MYL4 MYOF NECAB3 NEURL1B NKX3-2 NR0B1 NR4A3 NRG4 NUGGC NXPH3 OPN1SW OTUD3 P2RX5 PARP3 PATL2 PCDHGA1 PCP4 PCSK9 PIK3R5 PLAUR PMFBP1 PNLIPRP1 PPARG PPM1J PRDM6 PRSS12 PRSS16 PRSS38 PSMB11 PTH2 PTPRH PTPRQ RAI14 RSPO3 RXFP1 RXFP2 S100A3 SALL4 SATB2 SCARA5 SCN10A SDK2 SELE SLC17A7 SLC22A13 SLC25A21 SLC2A7 SMC1B SP6 SRPX2 STAT6 SULT2B1 SV2B SYCE1 SYTL1 TBR1 TGM3 THRSP TMEM35A TMEM40 TMEM74 TMPRSS7 TNMD TTLL8 TWIST2 UBE2U ULK4 USH2A VEGFD WNT6 ZAR1L

Column: NIHMS1734801-supplement-1734801_Supp_table.xlsx-5B-Serotonergic_Neuron
Caption: at WiCell confirmed normal karyotype of all donor lines. Donor meta-data are included in **Supplementary Table 1A**
Genes (118): AADAT ABLIM3 ACOT12 ADAMTS7 AIRE ANO9 B3GNT5 CALCR CCDC70 CDH26 CFAP57 CIMIP2A CITED1 CLEC5A CNTNAP3 CPA3 CRB1 CRYBA2 DACH1 DCX DDAH2 DDC DNAJC12 DPYSL3 DPYSL5 DUOX1 DUSP4 EN1 EN2 ERCC6L ESM1 FBLIM1 FBXL7 FEV FGA FGD5 FMO4 FSD2 GATA2 GATA3 GCH1 GCHFR GDF6 GPC2 GPR39 GUCY2F HEPACAM2 HMX2 HMX3 HS6ST2 HSD17B1 IFNE IL33R IL5RA IRX1 L3MBTL4 LMX1B LRR1 MEOX1 MKRN3 MORC1 MUC2 MYOM3 NAA11 NT5C1B NXPH4 PAPLN PATE2 PBX3 PCDHAC1 PCSK5 PFKFB1 PKHD1 PNLDC1 PNMA5 PTGER3 PTPN7 QPRT RFX8 RPS6KA6 RUFY4 S1PR2 SBK1 SH2D1A SH3BP2 SLC10A4 SLC12A3 SLC16A10 SLC17A8 SLC18A1 SLC18A2 SLC22A3 SLC6A14 SLC6A4 SLC7A11 SLCO5A1 SOX11 SOX14 SPMAP2L SPP2 ST8SIA2 STAG3 STK32B TAL1 TDRD1 TECRL TES TICRR TPH2 TRIM67 TRPA1 TUBB2B WDR86 ZBTB12 ZBTB37 ZFP42 ZFP57 ZMYND15

Column: NIHMS1734801-supplement-1734801_Supp_table.xlsx-5B-Striatal_CHAT_Interneuron
Caption: at WiCell confirmed normal karyotype of all donor lines. Donor meta-data are included in **Supplementary Table 1A**
Genes (136): ABRA ACADS ACLY ADGRL4 AFM ANGPT4 AQP1 AURKA BLM C1GALT1 C7 C9 CD3E CD44 CD6 CDKN1A CHAT CHRM4 CKM CLDN2 CLDN3 CLDN5 CLEC12A COL4A3 CPNE4 CRABP2 CSF2 DNASE1 DQX1 DRD1 DRD2 ECEL1 EDN1 ENG EPHA1 EPM2A ERCC6L F11 F2 FOXF1 FOXL2 FRRS1 FUT1 GBP2 GDNF GIMAP1 GIMAP4 GNMT GPR18 GPR83 GPR88 GPX6 GSG1 HOPX HSPB8 ICAM1 IL10 IL13 IL2RG IL4 IL6 INSRR ISG20 ISL1 ITGA5 ITGB3 KCNQ1 KCNT2 KDR LCOR LDOC1 LHX8 LRRC10 LTA MAMDC2 MCM3 MGAT5 MME MMP2 MPZ MRAP MYCT1 NEK11 NEXN NGFR NTRK1 PAQR5 PDE3A PHEX PLPP4 PMP2 POPDC1 POPDC3 PPP1R1B PRIMA1 PRR5 PRSS2 PTGFR RARB RNF17 RRM2 RUNX1 SAMD9L SCGB3A1 SCN4B SERPINA9 SERPINE2 SH3RF2 SLC10A4 SLC17A8 SLC18A3 SLC19A3 SLC22A1 SLC22A2 SLC35D3 SLC38A5 SLC5A7 SLC7A14 SOX18 SPIC SPINK1 STC2 SV2C SYNC SYNDIG1L TACR1 TAGAP TBX1 TCP11 TINAG TMEM200B TNFSF10 TPBGL TRPC3 USHBP1 ZIC3

Column: NIHMS1734801-supplement-1734801_Supp_table.xlsx-5B-Striatal_Interneurons_other
Caption: at WiCell confirmed normal karyotype of all donor lines. Donor meta-data are included in **Supplementary Table 1A**
Genes (135): ABRA ACADS ADAMTS5 ADAMTSL5 AFM AGMAT AKAIN1 AMMECR1 AQP1 AURKA BAG3 BLM BTN2A2 C1GALT1 C6 C7 C9 CALCA CCR7 CD27 CD3E CD6 CDCA7 CHAD CHRNA3 CKM CLDN2 CNDP1 COL4A3 COX6A2 CRABP1 CRLF1 CRTAC1 CSF2 DOK7 EGFR EPHA1 EPHA8 EPM2A ERBB4 ERCC6L ETV1 F11 F2 F7 F8 FIBIN FRRS1 FUT1 GABRD GALNT14 GDNF GJD2 GLP1R GNA14 GPR18 GPR83 GSG1 HAPLN1 HHAT HHATL HS3ST2 IGFBP4 IL13 IL1RAPL2 IL4 IL6 INPP5J ISG20 KCNQ1 KIT KLHL40 KRT15 KRT19 LAMB1 LCOR LDOC1 LGI1 LGR5 LHX6 LHX8 LIF LRRC38 LTA LURAP1 MAFB MC4R MCM3 MEGF11 MMP2 MOXD1 MPL MPZ MRAP MRC2 MSTN MYPN NEB NGFR NKX2-1 NRTN NXPH1 OPN3 PCSK6 PDE3A PLEKHD1 PMP2 PPM1L PROKR1 PROKR2 PRSS2 PTGFR PTHLH PVALB PYGM RAD51 RAMP3 RNF17 RORC RPP25 SGCA SLC22A1 SLC22A2 SP9 SPIC SPINK1 ST18 STAC STC2 SYNC TAGAP TCP11 TGFB3 WNT1 WNT10A

Column: NIHMS1734801-supplement-1734801_Supp_table.xlsx-5B-Striatal_Pvalb_Interneuron
Caption: at WiCell confirmed normal karyotype of all donor lines. Donor meta-data are included in **Supplementary Table 1A**
Genes (134): ACADS ACTN2 ADAMTS5 ADAMTS8 ADAMTSL5 AFM AGMAT AKAIN1 AQP1 ASB2 AURKA BLM BTN2A2 C1GALT1 C7 CCR7 CD3E CD6 CDCA7 CEMIP CHML CISH CKM CLDN2 CLDN3 CNDP1 COL19A1 COL4A3 COX6A2 CRABP1 CRLF1 CRTAC1 DOK7 DRC5 EEPD1 EGFR EPHA1 EPHA8 EPM2A ERBB4 ERCC6L ETV1 F11 F2 F7 FIBIN FRRS1 FUT1 GABRD GALNT14 GDNF GJD2 GNA14 GPR176 GPR18 GPR83 GSG1 HAPLN1 HHAT HHATL HS3ST2 IGFBP4 IL13 IL1RAPL2 IL4 IL6 INPP5J KCNAB1 KCNJ12 KCNQ1 KIT KLHL40 LAMB1 LCOR LGI1 LGR5 LHX6 LIF LRRC38 LTA LURAP1 MAFB MC4R MEGF11 MMP2 MOXD1 MPL MPZ MRAP MRC2 MSTN MYBPC1 NEB NGF NGFR NKX2-1 NRTN NXPH1 OPN3 PDE3A PPM1L PROKR1 PROKR2 PRSS2 PTHLH PVALB PYGM RAD51 RAMP3 RBM15 RNF144B RNF17 RORC RPP25 SCRT2 SGCA SLC22A1 SLC22A2 SOX6 SP9 SPINK1 ST18 STAC STC2 SUGCT SYNC TAGAP TCP11 TGFB3 THSD7A TIAM1 TRPS1 WNT1 WNT10A

Column: NIHMS1734801-supplement-1734801_Supp_table.xlsx-5B-Striatal_Sst_Interneuron
Caption: at WiCell confirmed normal karyotype of all donor lines. Donor meta-data are included in **Supplementary Table 1A**
Genes (135): AASDH ABCC6 ABCC9 ABRA ACADS ACE2 ACR ACRBP ADAMTS6 ADGRG6 ADM AFM AMMECR1 ANGPT4 APLNR AQP1 ARHGAP28 AURKA BLM C1GALT1 C6 C7 C9 CCM2L CCR7 CD3E CD6 CHAD CHAT CHODL CHRM2 CKM CLDN2 CLDN3 CLEC14A COL25A1 COL4A3 CRHBP CSF2 CYGB CYP26A1 DNAH9 DNASE1 EDN1 ENG EPHA1 EPM2A ERCC6L F11 F2 FGFBP1 FRRS1 FUT1 GALR1 GDNF GPR18 GSG1 HHIP HMGCS2 IFI44 IL10 IL11 IL13 IL6 ISG20 ITPRIP KCNQ1 KLF5 LCOR LDOC1 LGALS3 LHX6 LHX8 LIF LTA LURAP1 MMP2 MOXD1 MPL MPZ MRAP MYH6 NGFR NKAIN3 NOS1 NPB NPBWR1 NPY NPY2R NTRK1 NXPH2 OSM PCP4 PMP2 PRR5 PRSS2 PSD4 PTGFR PTH2 PTPRB PTPRT RAD51 RALYL RARB RASSF9 RNF17 RRM2 RUNX1 SFRP1 SKAP1 SLC17A8 SLC22A1 SLC22A2 SLC35D3 SLC5A7 SOX1 SOX18 SOX6 SOX7 SP9 SPIC SPINK1 SST ST6GALNAC2 SYNC SYTL5 TACR1 TAGAP TCEANC TCP11 TINAG TMEM154 TPBGL TRPC3 TSHR

Column: NIHMS1734801-supplement-1734801_Supp_table.xlsx-5B-SubPyr
Caption: at WiCell confirmed normal karyotype of all donor lines. Donor meta-data are included in **Supplementary Table 1A**
Genes (142): ADA AIRE ALLC ATP6V1C2 BAIAP2L1 BPIFA3 BPIFB2 CATSPER4 CCDC63 CCDC87 CD72 CLDN22 CLDN3 CLIC5 COL5A1 CPB2 CPLX3 CPZ CRYM CTSE CYP11B1 CYP19A1 DMBT1 DMRT3 DPP4 DUSP5 ESRP1 ETV1 FAM78A FBP2 FCMR FEZF2 FFAR2 FST FTCD GADL1 GJD3 GPHB5 GPR160 GPRC6A GPX2 GRHL2 GRIN3B GRP GSC GSDMA GXYLT2 HAL HHIPL1 HOXB1 HS3ST4 HTR2C ICOS IFNB1 IFNLR1 IL31RA IP6K3 KCNG1 KCNK12 KIF18B KLK7 KREMEN1 KRT26 LGALS12 LIPC LTBP2 LY9 MCIDAS MROH2B MST1R MTFR2 MYOCD NEUROD6 NEUROG1 NKX3-1 NLRP6 NOS2 NOXA1 NPTXR NXPH3 OAS2 PAMR1 PCDHGA10 PCSK5 PFN3 PKD1L2 PLEKHA7 PNLIPRP2 PPM1N PRLH PRSS12 PRSS35 PTGDR2 PTGIR PTH2 PTPRH RETNLB RIMS4 RNF148 SAG SCN4A SELE SERPINA11 SGCA SIT1 SLC15A5 SLC45A2 SLC9A2 SLC9A4 SMOC2 SNTB1 SOST SP6 SPMAP2L SPTLC3 STARD5 TACR2 TBATA TCF23 TEKT5 TERB1 TGM3 TMEM154 TMEM40 TMPRSS13 TMPRSS4 TNFRSF10B TNFSF8 TPH1 TRABD2B TRDN TREH TRHR TRIM6 TRPM1 TSHZ2 TTC23L TTC24 TTLL10 VWCE WT1 XYLT1

Column: NIHMS1734801-supplement-1734801_Supp_table.xlsx-5B-Vascular_Leptomeningeal_Cells
Caption: at WiCell confirmed normal karyotype of all donor lines. Donor meta-data are included in **Supplementary Table 1A**
Genes (145): A4GALT ABCA9 ACKR5 ADAMTS12 ADM AEBP1 ALDH1A2 ALX3 ALX4 ANGPTL2 ANPEP APOD ASGR1 BGN BMP6 BMP7 C1QTNF2 CD248 CEMIP CFH CFHR1 CHP2 CLEC3B CNN2 COL12A1 COL13A1 COL15A1 COL18A1 COL1A1 COL1A2 COL3A1 COL4A5 COL4A6 COLEC12 COPZ2 CP CPED1 CPXM2 CPZ CXCL12 CXCL17 CYP1B1 DCN EDN3 EFEMP1 EMP1 EMP3 ENPP1 EVA1B FAM180A FBLN2 FBLN5 FBLN7 FGFBP1 FKBP10 FMOD FOXC1 FOXD1 GGT5 GJB2 GRK3 GSTM2 GYPC HCAR1 HIC1 IFITM2 IGF2 IGFBP2 IL13RA2 IL2RA IL31RA INMT ISLR ITGA11 ITIH2 ITIH5 KCNE4 KDELR3 LAMA1 LAMA2 LAMC3 LOX LOXL1 LOXL2 LPAR3 LRRK1 LUM MFAP4 MPZL2 MRC2 MRGPRF MSX1 MXRA8 NID1 NRK NUPR1 OAF OGN OLFML3 OMD OSR1 PCOLCE PDGFRA PDGFRL PEAR1 PRELP PRRX2 PTGDR PTGDS PTGFR RANBP3L RCN3 RHOD ROR1 SCARF2 SELENON SERPIND1 SERPING1 SLC13A4 SLC16A12 SLC1A5 SLC22A6 SLC6A12 SLC6A13 SNAI1 SOD3 SPHK1 SPP1 SRPX SRPX2 STEAP3 SVEP1 SYTL3 TBX18 TEPSIN TFPI2 TGFBI TGFBR3 TMEM45A TNFAIP2 TWIST1 VAMP5 VSTM4 VTN WNT6

Column: NIHMS1734801-supplement-1734801_Supp_table.xlsx-5B-Vend1
Caption: at WiCell confirmed normal karyotype of all donor lines. Donor meta-data are included in **Supplementary Table 1A**
Genes (132): ABCC6 ABCC9 ACKR2 ADAMTS9 ADCY4 ADGRL4 ADM ANGPT2 ANXA3 APLN APLNR APOLD1 ARAP3 ARHGAP25 ART3 BCL6B BIRC3 CAPG CARD6 CAV1 CCDC141 CD34 CD40 CD69 CD93 CHRNB1 CLDN5 CLEC1A CNN2 COL4A1 CTSW CYBA CYYR1 ECSCR EMCN ENG EPHA2 EPHB4 ERBB2 ESAM ETS1 EVA1B F2RL3 FAM124B FGFBP1 FN1 FOXC1 FOXF1 FOXF2 GIMAP4 GIMAP6 GIMAP8 GRAP HLX HMCN1 HSPG2 ICAM1 ICAM2 IFI44 IGFBP7 IL1R1 IL27 IL27RA IL2RG ISG15 ITGA1 KCNE3 KCNJ8 KDR KLHL6 LAMA4 LCN2 LIPC MEOX1 MMP25 MMRN2 MYCT1 NID1 NID2 NOS2 NOSTRIN NOTCH4 OSMR PALMD PCDH12 PECAM1 PGLYRP1 PGM5 PIEZO2 PIK3R6 PLA1A PLA2G2F PLXND1 PPEF1 PPIC PRDM1 PRICKLE3 PROSER2 RASSF9 RHBDL2 RHOD RHOJ RIN3 ROBO4 SAMSN1 SCARF1 SERPINE1 SERPINH1 SH3TC1 SIGIRR SLC16A4 SLC39A8 SLCO2B1 SLFN5 SOX7 STAP2 TBXA2R TEAD4 TFPI2 TIE1 TMEM154 TMEM204 TMEM252 TNFRSF10B TNFRSF14 TNFSF10 UNC45B USHBP1 VWA1 VWF WWTR1 ZMYND15

Column: NIHMS1734801-supplement-1734801_Supp_table.xlsx-5B-Vend2
Caption: at WiCell confirmed normal karyotype of all donor lines. Donor meta-data are included in **Supplementary Table 1A**
Genes (133): ABCC4 ABCC6 ACER2 ACVRL1 ADCY4 ADGRE5 ADGRF5 ADGRL4 ANXA3 APCDD1 APLNR APOLD1 ARAP3 ARHGEF5 BMX CAV1 CCDC141 CCM2L CD93 CDH5 CDKN2B CLDN5 CLEC14A CTSH CTSW CXCL12 CYYR1 DEGS2 DPP4 EDN1 EDN3 EGFL8 EMCN ENG EPAS1 ESAM FAS FGFBP1 FLT1 FLT4 FN1 FOXF1 FOXF2 FOXQ1 FZD6 GBP3 GBP5 GIMAP1 GIMAP6 GIMAP8 GRAP HHEX HMCN1 HMGCS2 HSPB1 ICAM2 IFI44 IFITM3 IL27 IL27RA IL2RG ISG15 ITM2A KDR KLF2 KLHL6 LAYN LRRK1 LSR MALL MEOX1 MMRN2 MYCT1 NOSTRIN NOTUM OCLN OSGIN1 OSMR PAQR5 PEAR1 PECAM1 PGLYRP1 PKN3 PLTP PTPRB RAMP2 RASIP1 RBPMS REM1 RHBDF2 RIN3 ROBO4 SAMD9L SCARF1 SCGB3A1 SH3TC1 SHE SIGIRR SLC16A4 SLC19A3 SLC22A8 SLC38A5 SLC39A8 SLC40A1 SLC52A3 SLCO1C1 SLFN5 SMAGP SOX17 SOX18 SOX7 ST3GAL6 ST6GALNAC2 STAP2 SYT15 TECRL TEK TFPI2 THBD THSD1 TIE1 TM4SF1 TMEM204 TMEM252 TMEM88 TNFSF10 UNC45B USHBP1 VSIG2 VWA1 VWF WFDC1 XDH

Column: NIHMS1734801-supplement-1734801_Supp_table.xlsx-5B-Vsmc
Caption: at WiCell confirmed normal karyotype of all donor lines. Donor meta-data are included in **Supplementary Table 1A**
Genes (141): A4GALT ACKR3 ACTA2 ACTC1 ACTG2 ADAMTS1 ADAMTS14 ADGRE5 ALPL ALX1 ALX3 ANO1 AOC3 APOLD1 ASB2 ASPN ATP2A3 AXL BGN BMX C1QTNF7 CASQ2 CAV1 CD248 CES4A CHMP4C CLCNKB CNN1 CNN2 CRIP1 CRISPLD2 CSPG4 CYTL1 DES ECM2 EDN1 EDNRA EHD2 EMP3 ENPEP EPAS1 EPHX3 EPS8L2 ERG EVA1B FBLN5 FHL5 FILIP1 FILIP1L FMOD FOXC2 FOXS1 FRK GGT5 GIMAP1 GJA4 GPER1 GPR20 GPRC5C HEY2 HEYL HIGD1B HSPB1 HSPB2 HSPB7 IGFBP7 IL6 ISG15 ITGA1 ITGA8 JAG1 KCNMB1 LAMA5 LAMB2 LMOD1 LOX LRRC32 MGP MUSTN1 MYH11 MYL9 MYLK MYOCD MYOM1 NEUROG1 NFATC4 NKX2-4 NOTCH3 OLFML2A OSMR P2RX1 P2RY14 PAX4 PDE3A PDGFRB PDLIM1 PEAR1 PHLDB2 PLA2R1 PLEKHG2 PPIC PROCR PTGES3L PTGIR RASL11A RASL12 RBPMS RBPMS2 RCSD1 RERGL RGS5 RHOJ SERPING1 SGCA SLC2A10 SLC2A4 SLC38A11 SLC52A3 SMAD6 SMTN SNTB1 SP6 STC2 STOM SYT15 TAGLN TBX15 TBX2 TBXA2R TGM2 THBD TINAGL1 TM4SF1 TMEM140 TMEM200B TMEM255B TMEM51 TNS2 TUBA1C VWF WTIP

Column: NIHMS1734801-supplement-1734801_Supp_table.xlsx-5C-BASAL
Caption: at WiCell confirmed normal karyotype of all donor lines. Donor meta-data are included in **Supplementary Table 1A**
Genes (79): ACTB ACTG1 ATF4 ATP5F1B ATP5F1E ATP5ME ATP5MG ATP5MJ ATP5PB ATP5PO BEX3 BRK1 BZW1 CFL1 CHCHD2 COX4I1 COX6B1 COX6C DDX5 DYNLL1 EEF1A1 EEF1G EEF2 EIF4A2 ELOB FAU FMC1-LUC7L2 GABARAP H3-3B HNRNPA2B1 HNRNPDL HNRNPK HNRNPU HSPA8 MARCKS NACA2 NDUFA13 PARK7 PCBP1 PFDN5 PSMB4 RBM39 RBM8A RPL13 RPL14 RPL15 RPL28 RPL3 RPL31 RPL34 RPL38 RPL41 RPL6 RPL7 RPL7A RPL8 RPL9 RPS27A RPS4X RPS8 RSRC2 SAP18 SEC61B SEC61G SERBP1 SF3B1 SKP1 SLC25A3 SON SRP14 SRSF5 SUB1 SUMO2 TSC22D1 TUBA1B UBB UBL5 UQCRB UQCRQ

Column: NIHMS1734801-supplement-1734801_Supp_table.xlsx-5C-DA
Caption: at WiCell confirmed normal karyotype of all donor lines. Donor meta-data are included in **Supplementary Table 1A**
Genes (489): ACOT7 ACSL4 ACSL5 ACTL6B ACVR1B ADA2 ADARB2 ADCY2 ADCY8 AJAP1 AKAP1 AKAP12 AKR1C1 AKR1C2 AMPH ANK1 ANK2 ANK3 ANKRD12 ANKRD13B ANKRD36B ANKRD55 AP1S2 APLP1 APOL6 APP ARG2 ARHGAP23 ARHGEF3 ARL8A ARMH4 ASNS ATCAY ATP1A3 ATP2B2 ATP8A1 BASP1 BCL11A BEX2 BEX5 BICRAL BIN1 BIVM-ERCC5 C1QL1 C1orf35 C22orf42 C2CD4C CA1 CACNA1E CACNG2 CADM1 CADPS CALB2 CAMK2B CAMK2N1 CASZ1 CBLN2 CCDC136 CCSER1 CD2 CD24 CDC42EP3 CDH13 CDH4 CDK5R1 CELF3 CELF4 CELF5 CELSR3 CEP126 CGN CHD5 CHGA CHL1 CHRNA4 CHRNA7 CHST1 CLCN4 CLSTN2 CLUL1 CLVS1 CLVS2 CNGB1 CNTN1 COBL COL8A1 COLQ CPEB4 CPNE4 CRHBP CRMP1 CSMD1 CSRNP3 CTNNA2 CTTNBP2 CTXN2 CXADR CYRIA DAAM1 DACT1 DCLK1 DCX DDC DGKE DIRAS3 DLG2 DLG4 DLK1 DMTN DNASE1L1 DNER DNM3 DOCK4 DOK4 DOK6 DPP6 DPYSL3 DSCAM EBF1 EBF2 EBF3 EDIL3 EEF1A2 EEPD1 EHBP1 EID2B ELAVL2 ELAVL3 ELAVL4 ELOVL3 ELOVL4 EN1 EN2 ENC1 ENO2 EPB41L1 EPHA5 ERBB4 ERC2 FAM13C FAM217B FAT3 FAXC FBLL1 FBXL16 FGF13 FGF9 FJX1 FNBP1 FNDC5 FNDC9 FOXA1 FOXA2 FOXP2 FRMD3 FSD1 FSTL4 FUT9 GABBR2 GABRA2 GABRB1 GABRB3 GABRG2 GALNT17 GAP43 GARNL3 GDAP1L1 GFRA1 GLCE GLRA2 GNAL GNAO1 GNAZ GNG2 GNG3 GOLGA7B GPC2 GPM6A GPR68 GPR85 GPRASP1 GPRIN3 GRIA1 GRIA3 GRIA4 GRIK2 GRIK3 GRIN3A GRIP1 GRIP2 GRM8 GSE1 HBA1 HBA2 HBG1 HBG2 HIVEP3 HOOK1 HPCAL4 HPGD HS3ST4 ICA1L IGF1 IGSF9 INA INSM1 IRF2BPL IRGQ JPH4 JUP KCNAB1 KCNIP4 KCNMA1 KCNN3 KCNQ3 KCTD8 KIF21B KIF3A KIF5C KIFC2 KLF7 KLHL1 KLHL14 KLHL29 KLHL32 KLHL35 L1CAM LAMC2 LDB2 LHFPL4 LMTK3 LMX1A LPCAT4 LRRC3B LRRC55 LRRC7 LSAMP LY6H LYST MAB21L1 MACO1 MAGI2 MAP1B MAP2 MAP3K11 MAP3K9 MAST1 MAST2 MED12L MLLT11 MMP24 MTURN MTUS2 MUC16 MUC19 MYO5A MYRIP MYT1L NALF1 NAP1L3 NAV3 NCAM1 NCDN NEB NECTIN1 NEDD4L NEGR1 NFE2L3 NFIX NLGN4X NLK NMNAT2 NNAT NPY1R NR4A2 NREP NRXN1 NRXN2 NRXN3 NSG1 NSG2 NTM NTNG1 NTSR1 NYAP1 OLFM3 OPN5 OPRK1 OPTN OR4N2 PAK3 PAK5 PAPPA PARP8 PBX1 PBX3 PCDH1 PCDHGC4 PDE4DIP PDZD7 PDZRN4 PGM2L1 PHACTR3 PIANP PID1 PIP4P2 PITX3 PKIA PLCXD3 PLEKHA1 PLEKHA6 PLEKHM3 PLPPR2 PLPPR4 PLXNA3 PLXNA4 PLXNC1 PNMA8B POU2F2 PPFIA2 PPP1R21 PPP2R3A PRDM8 PRKACB PRKAR1B PRKCA PRKCB PRKCZ PRKX PRLR PRRT2 PSD PSD2 PTGES3L PTK2B PTPN5 PTPRO RAB11FIP4 RAB9B RALGDS RALYL RAP1GAP2 RAPGEF5 RASSF5 RBFOX2 REEP1 REEP2 RELN RETREG1 RGS6 RIMS1 RIMS2 RIPOR2 RNF112 RNF113A RNF14 ROBO1 ROBO2 ROCK1 RTL9 RTN1 RUNDC3B SAMD14 SBK1 SCD5 SCG3 SCG5 SCN2A SCN3A SCN3B SCN9A SDC1 SEMA3D SEMA3E SEMA6D SERINC1 SERTAD4 SEZ6L SEZ6L2 SH3BP5 SH3GL3 SH3PXD2A SHF SHISAL1 SHROOM2 SHTN1 SLC12A5 SLC16A14 SLC17A6 SLC18A1 SLC1A4 SLC24A3 SLC32A1 SLC39A8 SLC4A3 SLC4A8 SLC6A15 SLC8A2 SLITRK1 SLITRK4 SMIM18 SMPD3 SMURF1 SNAP25 SNAP91 SOBP SOX11 SPINT2 SRCIN1 SRGAP1 SRRM4 SSTR2 STAR STMN1 STMN2 STMN4 STOX2 SULT4A1 SV2A SV2B SVOP SYNJ1 SYT13 SYT4 SYT7 TAC1 TAFA1 TAGLN3 TBC1D3 TCEAL5 TENM1 TERF2 TERF2IP TFR2 TH THSD7B TLE2 TM2D3 TMCC3 TMEFF2 TMEM121B TMEM132B TMEM163 TMEM169 TMEM178B TMEM185B TMEM196 TMEM35A TMEM59L TMEM74B TMEM88 TMOD2 TOX2 TPPP TRIM38 TRIM46 TRIM67 TSPAN13 TSPAN7 TTC9B TTLL7 TUBA1A TUBB2B TUBB3 UBASH3B UBE2QL1 UCHL1 UGCG ULK3 UNC13A UNC79 VAV3 VWA5A XKR4 XPR1 YPEL2 YWHAG ZBTB38 ZC2HC1A ZCCHC12 ZFHX2 ZFHX3 ZFP69B ZGLP1 ZNF33B ZNF385D ZNF568 ZNF57 ZNF697

Column: NIHMS1734801-supplement-1734801_Supp_table.xlsx-5C-DA1
Caption: at WiCell confirmed normal karyotype of all donor lines. Donor meta-data are included in **Supplementary Table 1A**
Genes (573): ABLIM3 ACSL4 ACSL6 ACTL6B ACVR2A ADAM2 ADAM22 ADARB2 ADCY1 ADCY2 ADCY8 AJAP1 AKAP9 AKR1C1 AKR1C2 AMER2 AMPH ANK1 ANK2 ANK3 ANKRD36B ANKRD44 AP1S2 APBA1 APLP1 APP ARG2 ARHGAP23 ARHGEF3 ARK2C ARL8A ARMH4 ARRB1 ASB4 ASIC2 ASXL3 ATCAY ATP11C ATP1A3 ATP1B1 ATP8A2 ATP9A B3GALT2 BASP1 BCL11A BDNF BEND4 BEX5 BICRAL BNC2 C1orf35 C2CD4C C2CD5 CA1 CACNA1B CACNA1C CACNA1E CACNG2 CADM1 CADPS CADPS2 CALB1 CAMK2B CAMK2N1 CASP2 CBLN2 CCBE1 CCDC136 CCDC184 CCDC85A CCDC88A CCSER1 CD2 CD24 CDH13 CDH22 CDH3 CDH4 CDK14 CDK5R1 CDKL2 CDKN2D CELF3 CELF4 CELF5 CERS6 CHD3 CHD5 CHGA CHL1 CHRNA4 CHRNA7 CHST1 CHSY3 CLASP2 CLCN4 CLVS1 CMIP CNR1 CNTN1 COMTD1 CORO2A CPEB3 CPEB4 CRMP1 CSMD1 CSMD2 CSMD3 CSRNP3 CTNNA2 CTXN2 CXADR CYP4X1 DAAM1 DAPK1 DCC DCLK1 DCX DDC DLK1 DMTN DNAJB5 DNAJC3 DNAJC6 DNER DNM1 DNM3 DOCK3 DOCK4 DOK4 DOK6 DPP6 DPYSL3 DSCAM DUSP26 DUSP4 EBF3 EHBP1 EID2B ELAVL2 ELAVL3 ELAVL4 ELFN2 ELOVL3 ELOVL4 EN1 EN2 ENC1 ENO2 ENPP4 EPB41 EPB41L1 EPB41L4B EPHA5 ERBB4 ERC2 FADS3 FAIM2 FAM169A FAT3 FAT4 FAXC FBLL1 FBXL16 FBXL3 FBXO11 FGD1 FGF13 FGF9 FKBP1B FNBP1L FNDC9 FOXA1 FOXA2 FOXP2 FRMD5 FRMD8 FRMPD4 FRS3 FRY FUT9 GAB2 GABBR2 GABRA2 GABRB1 GABRB3 GABRG2 GAP43 GARIN1A GDAP1 GDPD5 GFRA1 GLRA2 GNAL GNAO1 GNAQ GNG2 GNG3 GNPTAB GOLGA7B GPC2 GPM6A GPR12 GPR176 GPR26 GPR85 GPRASP1 GRIA3 GRIK3 GRIN3A GRM8 GRP GSDME HBA1 HBA2 HCN3 HIVEP3 HMGCLL1 HMX2 HOOK1 HPCAL4 HS3ST4 HSPA12A IGDCC4 IGF1 INA INSM1 IQCJ-SCHIP1 IRGQ JAKMIP1 JAKMIP3 JPH3 JPH4 JUP KALRN KCNAB1 KCND2 KCNIP4 KCNJ6 KCNMA1 KCNN3 KCNQ3 KCTD7 KCTD8 KIAA1549L KIF21A KIF21B KIF3A KIF3C KIF5C KIFC2 KLC1 KLHL1 KLHL13 KLHL29 KLHL32 KLHL35 KSR2 L1CAM LDB2 LGI2 LHFPL4 LINGO1 LMO4 LMTK3 LMX1B LONRF2 LPCAT4 LPIN1 LRRC3B LRRC55 LRRC7 LRRTM2 LRRTM4 LSAMP MAB21L1 MACROH2A2 MAN2A2 MAP1B MAP2 MAP3K9 MAP6 MAPK8 MARCHF1 MARK1 MAST1 MAST2 MCF2L MEST MFSD6 MID1 MLLT11 MMD MMP24 MTURN MTUS2 MYEF2 MYRIP MYT1L NALCN NALF1 NAP1L2 NAP1L3 NAP1L5 NAPB NAV1 NAV3 NBEA NCAM1 NCS1 NDRG4 NECAP1 NECTIN1 NEDD4L NEGR1 NETO2 NFASC NIPA1 NKAIN2 NLN NMNAT2 NNAT NOL4 NPAS4 NPNT NR4A2 NREP NRXN1 NRXN2 NRXN3 NSG1 NSG2 NTNG1 NTSR1 OCRL OLFM3 OPN5 OPRK1 OPTN OSBPL6 PAK3 PAK5 PALB2 PAPPA PBX1 PBX3 PCDH1 PCDHA7 PCSK1N PCSK2 PDE1A PDE1C PDE4D PDE4DIP PDZD7 PDZRN4 PEG3 PGAP4 PGM2L1 PHACTR3 PHYHIPL PID1 PIK3R1 PITX3 PKIA PLCB1 PLCB4 PLEKHA6 PLPPR4 PLXNA3 PLXNA4 PLXNC1 PNMA2 POU2F2 POU3F2 PPFIA2 PRDM8 PRICKLE2 PRKAG2 PRKAR1B PRKAR2B PRKCA PRRT2 PRRT4 PSD PSD2 PTPN18 PTPN3 PTPN5 PTX3 RAB11FIP4 RAB3A RAB3B RALGDS RALGPS1 RALYL RAPGEF5 RASSF5 RBFOX2 RCAN2 RCOR2 REEP1 RELN RETREG1 REV3L RGS17 RIMS1 RIMS3 RIMS4 RNF112 RNF125 RNF144A RNF175 ROBO1 ROBO2 RORA RTN1 RUFY2 RUFY3 RUNDC3A RUNDC3B RUSC1 SAMD14 SBK1 SCAPER SCD5 SCG2 SCG5 SCN2A SCN3A SCN3B SCN8A SCN9A SDC3 SEMA6D SEPTIN3 SERINC1 SERTAD4 SEZ6L SEZ6L2 SGTB SH3BP5 SHANK2 SHISA6 SHTN1 SLC12A5 SLC16A14 SLC17A6 SLC18A1 SLC18A2 SLC1A4 SLC22A15 SLC25A12 SLC38A1 SLC4A3 SLC4A4 SLC4A8 SLC6A3 SLC8A1 SLC8A2 SLC9A7 SLITRK4 SMIM17 SMPD3 SNAP25 SNAP91 SNCA SNTG1 SNX1 SOBP SOX11 SPINT2 SPOCK1 SRCIN1 SRGAP1 SRRM4 SSH2 SST SSTR2 ST8SIA2 ST8SIA3 STK32B STMN2 STMN4 STXBP1 STXBP5 SULT4A1 SV2A SV2C SVOP SYNGR3 SYP SYT13 SYT4 SYT7 TAC1 TAOK3 TBC1D24 TBC1D3 TBC1D9 TCEAL2 TENM1 TERF2IP TES TH TLCD3B TMCC3 TMEFF2 TMEM121B TMEM132B TMEM151A TMEM169 TMEM178B TMEM185B TMEM196 TMEM255A TMEM35A TMEM59L TMEM74B TMOD2 TMX4 TOX2 TOX3 TPPP TRHDE TRIM36 TRIM58 TRIM67 TSC1 TSHZ2 TSPOAP1 TTC9 TTC9B TUB TUBB2B TUBB3 TULP4 UBE2QL1 UBXN2B UCHL1 UNC13A UNC79 VASH2 VAT1 VAV3 VGF VSNL1 VSTM2A VWA5A WASF1 WDR47 XKR4 XPR1 YPEL3 YWHAG ZBTB38 ZBTB46 ZBTB6 ZC2HC1A ZC3H8 ZCCHC12 ZFHX2 ZFHX3 ZFHX4 ZNF25 ZNF3 ZNF33B ZNF385D ZNF497 ZNF697 ZNF793 ZNF821 ZSWIM6

Column: NIHMS1734801-supplement-1734801_Supp_table.xlsx-5C-DA2
Caption: at WiCell confirmed normal karyotype of all donor lines. Donor meta-data are included in **Supplementary Table 1A**
Genes (502): ABCA3 ABCC8 ABLIM3 ACOT7 ACTL6B ADARB2 AJAP1 AK5 AKR1C1 AKR1C2 ALDH1A1 ALX4 AMER3 AMN1 ANK3 ANKH ANKRD44 APBA1 APLP1 ARG2 ARHGAP28 ARHGEF3 ARK2C ASB4 ASXL3 ATCAY ATP1A3 ATP1B1 ATP8A2 ATP9A B4GALNT1 B4GALT6 BAALC BASP1 BDNF BEGAIN BEX1 BEX2 BEX5 BICRAL BLCAP BNC2 BRSK1 BSN BTBD1 C12orf76 C19orf12 C1QL1 C1orf35 C22orf42 C6orf118 CACNA1A CACNA1B CACNA1E CACNG2 CACNG4 CACNG8 CADPS CALB1 CALHM6 CALN1 CAMK2N1 CASKIN1 CBLN2 CBLN4 CCDC85A CD2 CD24 CDH13 CDH4 CDH8 CDK14 CDK5R1 CDKL2 CDKN2D CDON CELF3 CELF4 CELF5 CEP126 CGN CHD5 CHL1 CHMP2B CHRNA4 CHRNA6 CHRNA7 CHRNB3 CHST1 CLDN1 CMIP CNR1 CNTN1 CNTN4 CNTN5 CNTNAP2 COL11A1 CORO2A CPEB3 CREG2 CRMP1 CSMD1 CSMD2 CSRNP3 CTNNA2 CXADR CYP4X1 DCC DCX DDC DEAF1 DGKE DIRAS2 DIRAS3 DKK3 DLG2 DLK1 DMTN DNAH2 DNAJC12 DNAJC6 DNM3 DOCK3 DOK4 DOK6 DOP1A DPP6 DPP7 DPYSL3 DRD2 DSCAM DUSP4 DYNC1I1 EEF1A2 EID2B ELAVL2 ELAVL4 ELOVL3 ELOVL4 EN1 EN2 ENHO ENO2 ENOX1 ENPP4 ENTREP2 EPB41L1 EPB41L4B EPHA5 ERBB4 ERC2 FADS3 FAIM2 FAM184A FBLL1 FBXL16 FGF13 FGF9 FHOD3 FKBP1B FLRT3 FNBP1L FOXA1 FRMPD3 FRMPD4 FRY FUT9 FXYD6-FXYD2 GABARAPL1 GABRA2 GABRB1 GABRB3 GABRG2 GAP43 GARNL3 GFRA1 GNAL GNAO1 GNG3 GNPTAB GOLGA3 GOLGA8B GPC2 GPM6A GPR12 GPR26 GPR85 GPRASP1 GPRIN3 GRIA2 GRIA3 GRIK3 GRIP2 GRM5 GRP HBA1 HBA2 HBB HBG1 HBG2 HMGCLL1 HOOK1 HPCAL4 HPRT1 IGF1 IKZF4 INA INSM1 IPCEF1 JAKMIP1 JPH3 JPH4 JPT1 JUP KCNC2 KCNIP4 KCNJ6 KCNN3 KCTD4 KIAA1549 KIF21B KIFAP3 KIFC2 KLC1 KLHL1 KLHL13 KLHL29 KLHL32 KRT17 KRT222 KRT5 L1CAM LGI1 LGI2 LHFPL4 LMO3 LMO4 LMTK1 LONRF2 LRFN5 LRRC37A3 LRRC3B LRRC49 LRRC55 LRRC7 LRRTM2 LRRTM4 LY6H MAP1B MAP2 MAP7D2 MAPRE2 MAST1 MCC MEST MGAT4C MLLT11 MMP24 MPP2 MPPED2 MTURN MTUS2 MYCBP2 MYO5A MYRIP MYT1 MYT1L NALCN NALF1 NAP1L3 NAPB NCAM1 NDRG4 NEDD4L NETO2 NFASC NIPA1 NKAIN1 NKAIN2 NLN NMNAT2 NNAT NOL4 NPAS4 NPY1R NR4A2 NREP NRXN2 NRXN3 NSG1 NSG2 NTM NTSR1 NYAP1 OLFM3 OPN5 OPRK1 OPTN OSBPL6 PACS1 PAK3 PAK5 PAPPA PBX1 PBX3 PCDH1 PCDH17 PCDHB4 PCSK2 PDE11A PDE1A PDE1B PDE2A PDE4D PDP1 PDZD7 PDZRN4 PEX5L PFKP PGAP4 PGM2L1 PHACTR3 PHYHIPL PIANP PID1 PIK3CD PIK3R1 PITX3 PKIA PLA2G4C PLCXD3 PLEKHA6 PLPPR2 PLPPR4 PLXNA4 PLXNC1 PNCK PNMA2 POU2F2 POU3F2 POU6F1 PPFIA2 PRKACB PRKAR2B PRKCA PRKCB PRL PRRT2 PRRT4 PSD PSD2 PTPN3 PTPN5 RAB3B RAB3C RAB9B RALGDS RALYL RAP1GAP2 RASA4 RASGEF1B RASGRF2 RBFOX2 RCAN2 REEP1 REEP2 RERG RET RETREG1 REV3L RGS6 RIMBP2 RIMS1 RIMS2 RIMS3 RNF112 RNF125 RNF17 ROBO1 ROBO2 RTN1 RUFY3 RUNDC3A RUNDC3B RUSC1 SBK1 SCAMP1 SCG5 SCN2A SCN3A SCN3B SCN8A SCN9A SDC1 SDC2 SEMA6C SEMA6D SERINC1 SEZ6L SEZ6L2 SH3BP5 SH3GL3 SH3PXD2A SHANK2 SHF SHISAL1 SHROOM2 SHTN1 SLC17A6 SLC18A1 SLC18A2 SLC1A4 SLC22A15 SLC4A3 SLC6A15 SLC6A3 SLC8A2 SLC9A7 SLITRK1 SLITRK4 SLITRK5 SMIM18 SMPD3 SNAP25 SNAP91 SNCA SNTG1 SNX1 SOBP SOX11 SOX6 SPIN4 SPINT2 SRCIN1 SRRM4 SSTR2 ST8SIA2 ST8SIA3 STMN1 STMN2 STMN4 STXBP1 STXBP5 SULT4A1 SV2A SV2B SV2C SYN2 SYNPR SYP SYT13 SYT4 SYT7 TAC1 TACC2 TBC1D3 TCEAL5 TH TLCD3B TMCC3 TMEM121B TMEM132B TMEM151A TMEM169 TMEM178B TMEM196 TMEM35A TMEM59L TMOD2 TOX2 TPBG TPPP TRIM36 TRIM46 TRIM67 TSPAN7 TTR TUB TUBA1A TUBB2A TUBB2B TUBB3 TXN UBASH3B UBE2QL1 UCHL1 ULK2 USP49 VGF VSNL1 VSTM2A VWA5A WSB2 XKR4 XKR6 XPR1 ZC2HC1A ZCCHC12 ZFHX3 ZNF697 ZNF813 ZNFX1

Column: NIHMS1734801-supplement-1734801_Supp_table.xlsx-5C-ENDO
Caption: at WiCell confirmed normal karyotype of all donor lines. Donor meta-data are included in **Supplementary Table 1A**
Genes (869): A2M AAMDC ABCA1 ABCB1 ABCB4 ABCG1 ABCG2 ABHD17A ABLIM1 ABLIM3 ACE ACOT9 ACSL5 ACSS1 ACTN1 ACTN4 ACVR1 ACVRL1 ADAM15 ADAMTS1 ADAMTSL2 ADCY4 ADGRA2 ADGRF5 ADGRL2 ADGRL4 ADM ADM5 ADORA2A AFAP1L1 AFAP1L2 AFF1 AHNAK AJAP1 AKAP12 ALPL AMOTL1 ANGPT2 ANGPTL4 ANKRD37 ANXA1 ANXA11 ANXA2R ANXA3 ANXA4 ANXA5 AP1S2 APCDD1 APLN APLNR APOL4 APOLD1 APRT ARAP2 ARAP3 ARC ARHGAP18 ARHGAP29 ARHGEF1 ARHGEF12 ARHGEF15 ARPC1B ASAH1 ASB9 ATP8B1 AXIN2 B2M B4GALT1 BCAM BCAP29 BCL3 BCL6B BMP4 BNIP2 BOK BSG BTNL9 C1orf115 C1orf54 C2CD2L C2CD4B CA2 CA5A CALCRL CARD8 CASP1 CASP3 CASP4 CAST CASTOR1 CAV1 CAV2 CAVIN1 CAVIN2 CAVIN3 CCDC141 CCDC186 CCDC68 CCDC85B CCM2L CCN1 CCN2 CCNL1 CCNY CD164 CD19 CD27 CD34 CD4 CD55 CD59 CD81 CD82 CD93 CDA CDC42EP2 CDH11 CDH5 CDK7 CDKN1A CDKN2B CEACAM21 CEMIP2 CERS2 CETP CFLAR CGNL1 CHST15 CHST3 CHST7 CKMT2 CLDN5 CLEC14A CLEC1A CLEC2B CLEC3B CLIC2 CLIC4 CLIC5 CNN2 COBLL1 COX7A1 CPD CPNE2 CPNE5 CPT1A CRACDL CREB5 CREM CRIM1 CRTAP CSF3 CSGALNACT1 CSRNP1 CSRP1 CSRP2 CTDSP1 CTHRC1 CXCL1 CXCL12 CXCL2 CXCL8 CYB5A CYBA CYYR1 DAB2 DAP DCBLD1 DDIT3 DEDD2 DEGS2 DENND2C DENND3 DGKE DHRS3 DIPK2B DLL4 DNASE1L1 DNASE1L3 DOCK6 DOCK9 DOK4 DPEP1 DSP DTX3L DUSP1 DUSP5 DUSP6 DYSF ECE1 ECM1 ECSCR EDN1 EDN3 EEA1 EFCAB14 EFNA1 EFNB2 EGFL7 EGR1 EGR2 EGR3 EHD4 ELF1 ELL2 ELN ELOVL1 EMCN EMP1 EMP2 ENG ENTPD1 ENTREP2 EOGT EPAS1 EPHA2 EPHB4 EPHX4 ERF ERG ERVMER34-1 ESAM ESM1 ESYT2 ETS1 ETS2 EVA1B F11R F2RL1 FAABTP FABP4 FAM124B FAM43A FAM78A FAM89A FAR2 FBLN2 FCGR2A FCGRT FCHO2 FES FGD5 FGR FHL3 FKBP1A FKBP5 FLI1 FLNB FLT1 FLT4 FLVCR2 FMNL3 FN1 FOS FOSB FOXC1 FOXF1 FOXF2 FOXL2 FOXL2NB FOXN3 FOXQ1 FRMD4B FRMD6 FRMD8 FSCN1 FSTL1 FUT1 FXYD5 FZD4 FZD6 GAB1 GABRE GADD45A GADD45B GALNT18 GAS6 GATA2 GBP4 GBP6 GDF15 GDPD5 GGT5 GIMAP1 GIMAP4 GIMAP5 GIMAP6 GIMAP7 GIPC3 GJA1 GJA4 GJC2 GLRX GMFG GNA14 GNAI2 GNG11 GNG5 GPCPD1 GPD1L GPR146 GPR155 GPR4 GRAP GRN GRPEL2 GUK1 GZMA HAPLN1 HAPLN3 HBA1 HBA2 HBB HBEGF HBG1 HBG2 HDAC7 HEG1 HELZ2 HERPUD1 HES1 HEY2 HHEX HIC1 HLX HOPX HPGD HRCT1 HSD17B14 HSPA12B HSPA2 HSPB1 HSPG2 HTRA1 HYAL2 ICA1 ICAM1 ICAM2 ICAM4 ICOSLG ID1 ID3 IER2 IFI16 IFI27 IFI35 IFI44 IFI44L IFI6 IFITM2 IFITM3 IGFBP2 IGFBP3 IGFBP4 IGFBP7 IKBKE IL32 IL4R IL6ST INPP5D INSR IQGAP1 IQGAP2 IRF1 IRF2 ISG15 ISLR ISM1 ITGA1 ITGA5 ITGA6 ITGB1 ITM2A ITPKB ITPR3 ITPRID2 ITPRIP ITPRIPL2 ITSN2 IVNS1ABP JAG1 JAG2 JAK1 JAM2 JCAD JPH1 JUN JUNB JUP KANK2 KANK3 KANK4 KCNJ2 KDR KIAA1671 KITLG KL KLF1 KLF13 KLF2 KLF3 KLF4 KLF6 KLHL29 KLHL5 KLHL6 KRT14 KRT5 LAMA4 LAMB1 LAMB2 LAMC1 LAPTM4A LATS2 LAYN LCP2 LDB2 LDLR LDLRAP1 LEF1 LEPR LGALS9 LHFPL2 LHX6 LIFR LIMS1 LIMS2 LIPA LMCD1 LMO2 LONRF3 LPAR6 LPP LRP8 LRRC36 LRRC55 LRRC8C LSMEM1 LSR LTA LTBR LUZP1 LXN LYL1 LYSMD2 MAFF MAGT1 MALT1 MAOA MAP3K1 MAP3K11 MAP4K2 MAP4K3 MAST4 MATN3 MBNL2 MBTPS1 MCAM MCF2L MCL1 MDN1 MECOM MEF2A MEF2C MEF2D MEGF6 MFNG MFRP MFSD2A MGAT1 MGST2 MKNK2 MMD MMP25 MMP28 MMRN2 MPP1 MSN MSRB3 MT1E MT1F MT1X MT2A MTUS1 MYC MYCBPAP MYCT1 MYH9 MYL12A MYL12B MYLK2 MYO1B MYO1C MYO5C MYO6 MYORG MYRIP MYZAP N4BP3 NAMPT NECTIN2 NEDD9 NEIL1 NHERF2 NIBAN1 NID2 NKD1 NLRC3 NMI NOD1 NOS2 NOS3 NOSTRIN NOX4 NPAS2 NPC2 NPDC1 NPIPB5 NPR1 NQO1 NR1D1 NR3C1 NR4A1 NR4A3 NRP1 NRP2 OSMR OSTF1 PABPC4L PALD1 PALMD PAM PAQR5 PARP12 PARP14 PARP9 PCDH12 PCED1B PDE4B PDE7B PDE8A PDGFB PDK4 PDXK PEAK1 PECAM1 PELO PER1 PFKL PFN1 PGAP6 PGF PGGHG PHLDA1 PICALM PIEZO1 PIK3CB PIK3IP1 PIK3R6 PINK1 PITPNA PKIG PKP4 PLA2G4C PLAAT3 PLAUR PLCB3 PLCG2 PLEKHA1 PLEKHG1 PLEKHG2 PLIN2 PLK2 PLLP PLOD1 PLS3 PLSCR1 PLVAP PLXND1 PMAIP1 PNP PNRC1 PODXL POLD4 POMP PON2 PPFIBP1 PPIC PPM1H PRCP PRDM1 PREX1 PRICKLE2 PRKCH PRKD3 PROCR PROSER2 PRSS12 PRX PRXL2A PTBP1 PTGS2 PTPRB PTPRG PTPRM PXDC1 PXN PZP QPCT RAB13 RALB RAMP2 RAPGEF3 RAPGEF4 RAPGEF5 RAPH1 RARG RASGRP2 RASGRP3 RASIP1 RASSF3 RBMS1 RBMS2 RBP1 RBPMS RCAN1 RCSD1 REEP3 RELL1 REST RFTN2 RGCC RGL1 RGS3 RHBDF2 RHOA RHOB RHOC RHOJ RIGI RNASE1 RNF135 RNF144B RNF19A ROBO4 RPS28 RPS6KA2 RPS6KA3 RRAS S1PR1 SAT1 SCARB1 SCARF1 SCML1 SDC3 SDCBP SEC14L1 SEL1L3 SELE SELENOP SEMA3G SERINC5 SERPINB6 SERPINB8 SERPINE1 SERPINH1 SERTAD1 SESTD1 SGK1 SH2B3 SH2D3C SH3BP4 SH3PXD2A SH3TC1 SHANK3 SHC1 SHE SHROOM1 SHROOM4 SIK1 SLC16A1 SLC16A14 SLC16A2 SLC16A3 SLC16A4 SLC16A5 SLC1A4 SLC22A23 SLC26A2 SLC2A1 SLC2A3 SLC31A1 SLC35F2 SLC38A2 SLC38A3 SLC38A5 SLC39A1 SLC39A8 SLC3A2 SLC46A3 SLC4A1 SLC52A3 SLC5A6 SLC7A1 SLC7A11 SLC7A5 SLC7A8 SLC9A1 SLCO1A2 SLCO2A1 SLCO2B1 SLK SMAD1 SMAD6 SMAD7 SMAGP SMARCA2 SMCO4 SMTN SNAP23 SNRK SNX3 SOCS3 SOS1 SOX17 SOX18 SOX7 SP6 SPINK8 SPOCK2 SPRY4 SPSB1 SPTBN1 SPTSSA SPX SQOR SQSTM1 SRARP SRGN ST3GAL1 ST6GAL1 ST6GALNAC1 STAB1 STARD13 STARD4 STARD8 STAT3 STAT6 STING1 STOM STRA6 STX3 STXBP2 SUCLG2 SULT1C4 SVIL SYNGR2 SYPL1 TACC1 TAF1C TAGLN2 TAMALIN TAX1BP3 TBC1D4 TBX1 TBX3 TBXA2R TCF15 TCF4 TCIM TCIRG1 TCN2 TEK TES TFEB TFRC TGFB1 TGFBR2 TGM2 THBD THSD1 TIAM1 TIE1 TIMP1 TJP1 TLE1 TLN1 TLR4 TM4SF1 TM4SF18 TM6SF1 TMBIM1 TMC6 TMC7 TMEM123 TMEM229B TMEM255B TMEM35B TMEM37 TMEM45B TMEM88 TMOD3 TMSB4X TNFAIP1 TNFRSF14 TNFRSF1A TNFRSF1B TNS1 TNS2 TOMM40 TOR4A TP53I11 TPD52L1 TPM4 TRAM1 TRAM2 TRIM38 TSC22D3 TSPAN14 TSPAN5 TSPAN9 TTC29 TTN TTYH2 TUBB6 TWIST1 TXNIP UACA ULBP2 UNC5B USHBP1 USP53 USP54 UTRN VAMP3 VAMP5 VASH1 VCL VEGFC VIM VIP VSIG2 VWA1 VWA2 VWF WASF2 WDFY1 WDR1 WFS1 WIPF1 WIPI1 WWTR1 XAF1 XIRP2 YBX3 YES1 YPEL2 ZBTB2 ZBTB38 ZC3HAV1 ZFAND2A ZFP36 ZFP36L1 ZFP36L2 ZIC2 ZIC3 ZIC5 ZNF366 ZYX
